Source: Rummagene, which extracts columns of genes from supplementary tables. Genes are given as human symbols even where the study used another organism, and not in the table's order.

Genes (8): CCL2, EGF, FOS, ICAM1, IL1B, IL6, PTGS2, VEGFA
Column: pathogens-11-01342.nxml--Hub_Targets
Caption: All the molecular docking results are listed in **Table 2**  Binding energy and hydrogen bonds of active ingredients and their target proteinsIL6PTGS2VEGFAEGFIL1BFOSICAM1CCL2

Paper: PMC9692928
